Source: Rummagene, which extracts columns of genes from supplementary tables. Genes are given as human symbols even where the study used another organism, and not in the table's order.

Genes (5): GRK2, GRK3, GRK4, GRK5, GRK6
Column: nihms-701896.nxml--GRKs
Caption: stimulating effect of cocaine etc.39. A detailed summary of these phenotypes is listed in **Table 1**  Mouse phenotypesGRK2GRK3GRK4GRK5GRK6

Paper: PMC4560643
